Paper: PMC8482521 (part 1 of 2)
Gene lists read by software from the paper's tables and supplementary files (Rummagene). Names were converted to human gene symbols, whatever the organism studied; row order is not kept.

Column: mmc12.xlsx-RPE_EMT_Phosphatase-T_Gene_names; mmc12.xlsx-RPE_EMT_Phosphatase-Phosphatase
Caption: Supplemental Table S12
Genes (135): ACP1, ACP2, ACP5, ACP6, BPGM, BPNT1, BPNT2, CACYBP, CPPED1, CTDNEP1, CTDP1, CTDSP1, CTDSPL2, DUSP12, DUSP23, DUSP3, ENOPH1, EPHX2, EPM2A, EYA3, FBP1, FBP2, FIG4, GAK, HACD1, HACD2, HACD3, HDHD2, HDHD3, ILKAP, IMPA1, IMPA2, INPP1, INPP4A, INPP4B, INPP5A, INPP5F, INPP5K, INPPL1, LHPP, LPIN1, MDP1, MINPP1, MTM1, MTMR1, MTMR10, MTMR12, MTMR14, MTMR2, MTMR3, MTMR6, MTMR8, MTMR9, NT5C, NT5C2, NT5C3A, NT5DC1, NT5DC2, NT5DC3, NT5E, OCRL, PALD1, PDP1, PDXP, PFKFB3, PFKFB4, PGAM1, PGAM2, PGAM5, PGP, PHLPP2, PHPT1, PNKP, PPIP5K1, PPIP5K2, PPM1A, PPM1B, PPM1F, PPM1G, PPM1H, PPM1L, PPP1CA, PPP1CB, PPP1CC, PPP2CA, PPP2CB, PPP3CA, PPP3CB, PPP3CC, PPP4C, PPP5C, PPP6C, PPTC7, PSPH, PTEN, PTP4A2, PTP4A3, PTPMT1, PTPN1, PTPN11, PTPN12, PTPN13, PTPN14, PTPN2, PTPN22, PTPN23, PTPN9, PTPRA, PTPRB, PTPRD, PTPRE, PTPRF, PTPRJ, PTPRK, PTPRM, PTPRS, PTPRU, PTPRZ1, PXYLP1, RNGTT, SACM1L, SBF1, SBF2, SSH1, SSH3, SSU72, SYNJ1, SYNJ2, TAB1, TIGAR, TIMM50, TNS1, TNS3, UBLCP1, VPS29

Column: mmc13.xlsx-Phosphosites_12_hr_48_hr_MLR-Gene_names; mmc13.xlsx-Phosphosites_48vhr_MLR-Gene_names
Caption: Supplemental Table S13
Genes (520): AAK1, AARSD1, ABCA2, ABCC1, ABI2, ACIN1, ADAMDEC1, ADCY10, ADD1, ADD3, ADGRF1, ADGRV1, AFAP1, AHCTF1, AHNAK, AKAP12, AKAP9, ALDOA, AMPD2, ANKRD26, ANO3, ANTXR1, AP3B1, APC, API5, AQP1, ARHGAP1, ARHGAP5, ARHGDIA, ARHGEF12, ARID2, ARL6IP4, ASXL3, ATF7IP2, ATG4B, ATP8A1, ATR, ATXN2, ATXN2L, B3GALT2, BASP1, BBS1, BCAS3, BCKDK, BCL2L13, BCLAF1, BMP2K, BNIP2, BRD3, BRD4, C2CD5, C6, CABIN1, CAD, CALD1, CALU, CAMK2D, CANX, CAP2, CASK, CBX1, CBX3, CC2D2B, CCDC150, CCDC180, CCDC60, CCHCR1, CCNY, CCP110, CD276, CD44, CDC42EP4, CDCA3, CDCA7, CDIN1, CDK16, CDK18, CDK19, CDR2, CDS2, CEMIP, CEP170, CEP295, CEP350, CERT1, CFAP206, CFAP210, CFAP47, CFL1, CHAMP1, CHD4, CHD5, CHM, CHRNA1, CLASP1, CLASP2, CLC, CLEC12A, CLIP1, CLU, CNGA2, CNOT12, CNTRL, COL4A1, COX7A2, CRYAB, CTNND1, CTNND2, CTR9, CTTNBP2, CYB561D2, CYP17A1, DAP, DBNL, DCAF1, DCST1, DDX21, DDX42, DDX50, DGKG, DKC1, DOCK7, DSG2, DUT, DYNC1I2, DYNC1LI1, DZIP3, EBAG9, EDC3, EDC4, EDF1, EFCAB10, EFCAB3, EFHC2, EFNB1, EGFR, EGLN1, EHD2, EIF2S2, EIF3G, EIF3J, EIF4B, EIF4G1, EIF5B, ENAH, ENC1, EPB41L1, ERC2, ERCC5, ERMP1, EXOC1, EXOC3L1, FAM111B, FAM13A, FANCB, FANCI, FARP1, FASN, FBN1, FBXW9, FERMT2, FIG4, FLII, FLNA, FNBP1, FOXC2, FREM1, FTH1, FTMT, G3BP1, GAPVD1, GCN1, GNPNAT1, GOLGA4, GPR143, GPRC5A, GSDMA, GTF2F2, GTF2I, GTF3C1, GTF3C4, H1-4, H1-5, H2AX, HABP4, HDAC4, HDGF, HELT, HELZ2, HMGA1, HMGN3, HMGXB3, HNRNPA1, HNRNPC, HOOK2, HP1BP3, HSP90AA1, HSPB1, HTATSF1, HUWE1, IGF2BP1, INA, INTS1, INTS9, IRF2BPL, IRS2, ITPRID2, IWS1, KALRN, KAT6A, KCNH5, KIAA1143, KIAA1328, KIF21A, KIF5C, KLC1, KLHL42, KPNA3, KPNA5, KTN1, LBR, LEMD2, LGALS3BP, LIAT1, LIG3, LIMA1, LIMK2, LMNA, LMO2, LMOD1, LRRC47, LRRK1, LRRK2, LTO1, MAP1A, MAP1B, MAP1S, MAP4, MAPK1, MARCKS, MATR3, MCM2, MCTP2, MECP2, MEIOC, MICALL1, MIEF2, MIGA2, MIOS, MMP1, MMRN1, MOGAT2, MPHOSPH8, MPP2, MTDH, MTSS2, MYEF2, MYH10, MYH11, MYH9, MYO1A, MYRIP, NAF1, NAP1L4, NCAPG, NCCRP1, NCOA1, NELFB, NEXN, NFIC, NHERF1, NIBAN2, NIFK, NIPBL, NKPD1, NLRC5, NMT1, NOB1, NOP56, NOP58, NOTCH2, NRIP3, NSFL1C, NUCKS1, NUFIP2, NUP98, OGN, OR7A10, OXSR1, PA2G4, PADI4, PAK2, PAK4, PALLD, PALM, PALM2AKAP2, PAPOLA, PCBP1, PCDH7, PCNT, PDCD4, PDCD5, PDLIM4, PDS5A, PDS5B, PEBP1, PFKP, PGAM1, PGK1, PGM1, PGM2, PGM3, PGM5, PGRMC1, PGRMC2, PHIP, PIKFYVE, PLCH1, PLCXD3, PLEC, PLEKHA7, PMPCB, PPAN, PPIG, PPP1R12A, PRDX6, PRKAA1, PRKAR1A, PRKCB, PRKCD, PRKCQ, PRP4K, PRPF38B, PRPSAP1, PRRC2A, PRRC2C, PRSS55, PRSS58, PSAP, PSIP1, PSMA3, PSMD2, PTGES2, RAB11FIP1, RABAC1, RABGAP1, RAD23B, RALGAPA1, RANBP2, RASAL2, RASSF8, RBL1, RBM12, RBM15B, RBM17, RBM20, RBM25, RBM39, RBM6, RFTN1, RIPOR1, RMDN3, RMI1, RNPS1, RP1, RPL4, RPP30, RPS13, RPS3, RPS6, RPS6KA5, RPSA, RRAGC, RRAS2, RRBP1, RSRC2, RTF1, RTN4, SAP130, SCAF1, SCAF11, SCAF8, SCAMP3, SCLY, SDF2L1, SEC31A, SEC62, SETD1A, SF1, SF3B1, SGO2, SH3KBP1, SHROOM2, SHROOM3, SIK3, SIPA1L1, SIPA1L3, SIRPB2, SKIC2, SLC12A4, SLC16A1, SLC22A7, SLC2A1, SLC4A7, SLC6A13, SLC6A15, SLITRK4, SLK, SLTM, SMAD2, SMAD3, SMAP2, SMARCA1, SNRPA, SNTB1, SNX17, SORBS2, SORBS3, SORT1, SPAG9, SPTBN1, SQSTM1, SRPK2, SRRM1, SRRM2, SRRT, SRSF11, SRSF9, SSB, SSR1, STK3, STK39, STMN1, STT3B, SUMO1, SYNE1, TBX19, TCEA1, TCERG1L, TCF7L1, TCOF1, TDRD10, TERF1, TEX2, TFIP11, THRAP3, TINAG, TJP1, TLE5, TLK1, TLN2, TMEM192, TMEM230, TMPO, TMTC3, TMX2, TNFRSF10D, TNIK, TNIP1, TNS3, TOM1, TOM1L1, TOMM22, TOP2B, TP53BP1, TPI1, TPPP, TRAF1, TRAM1, TRIL, TRIM25, TRPM6, TRPV5, TUBGCP2, TUFT1, U2SURP, UBAP2L, UBR4, UFL1, USP21, USP24, USP43, UTP20, VAT1L, VAV1, VCL, VIM, VLDLR, VPS13D, VPS4A, VPS4B, WAPL, WASL, WDR31, WDR44, WDR77, WRAP53, WRNIP1, WWC1, WWC2, WWP2, XPO5, XPO6, XRCC1, YAP1, YWHAE, ZC3H18, ZKSCAN2, ZMYM4, ZNF215, ZNF224, ZNF350, ZNF559, ZNF770, ZNF804B, ZNF836, ZNF846, ZRANB2, ZYX, ZZEF1

Column: mmc13.xlsx-Phosphosites_Cluster_I-Gene_names
Caption: Supplemental Table S13
Genes (69): ABCA2, ADAMDEC1, ADD1, ADD3, ARHGAP1, ATF7IP2, ATP8A1, BASP1, BBS1, BRD3, CAMK2D, CANX, CASK, CC2D2B, CDK18, CEP350, CLIP1, CNTRL, COL4A1, CTNND2, DBNL, EFNB1, EIF4B, ERC2, ERMP1, FAM13A, FBN1, FTH1, H2AX, HELT, HP1BP3, INTS9, LGALS3BP, LIAT1, MIEF2, MMRN1, MYH11, MYRIP, NHERF1, NUCKS1, PALM, PEBP1, PGM5, PIKFYVE, PLEC, PLEKHA7, PRKCQ, PRSS55, RABAC1, SCAF11, SCLY, SETD1A, SLC22A7, SLC2A1, SLC6A13, SLC6A15, SLITRK4, SMARCA1, SNRPA, SORBS2, SPTBN1, TDRD10, TEX2, TJP1, TUBGCP2, TUFT1, UBR4, VAT1L, VPS13D

Column: mmc13.xlsx-Phosphosites_Cluster_II-Gene_names
Caption: Supplemental Table S13
Genes (433): AARSD1, ABCC1, ABI2, ACIN1, ADCY10, ADD1, ADGRF1, AFAP1, AHCTF1, AHNAK, AKAP12, AKAP9, ALDOA, AMPD2, ANO3, ANTXR1, AP3B1, APC, API5, AQP1, ARHGAP5, ARHGDIA, ARHGEF12, ARL6IP4, ASXL3, ATG4B, ATXN2, ATXN2L, BCAS3, BCKDK, BCL2L13, BCLAF1, BMP2K, BNIP2, C2CD5, CABIN1, CAD, CALD1, CALU, CAP2, CBX1, CBX3, CCDC150, CCDC180, CCDC60, CCHCR1, CCNY, CCP110, CD276, CD44, CDC42EP4, CDCA3, CDCA7, CDIN1, CDK16, CDK19, CDR2, CDS2, CEMIP, CEP170, CEP295, CEP350, CERT1, CFAP206, CFAP210, CFAP47, CFL1, CHAMP1, CHD4, CHD5, CHM, CHRNA1, CLASP1, CLASP2, CLC, CLEC12A, CNGA2, CNOT12, COX7A2, CRYAB, CTNND1, CTR9, CTTNBP2, CYB561D2, CYP17A1, DAP, DCAF1, DCST1, DDX21, DDX42, DDX50, DGKG, DKC1, DSG2, DUT, DYNC1I2, DYNC1LI1, DZIP3, EBAG9, EDC3, EDC4, EDF1, EFCAB10, EFCAB3, EGFR, EGLN1, EHD2, EIF2S2, EIF3G, EIF3J, EIF4B, EIF4G1, EIF5B, ENAH, ENC1, EPB41L1, ERCC5, EXOC1, EXOC3L1, FAM111B, FANCI, FARP1, FASN, FBXW9, FERMT2, FIG4, FLII, FLNA, FNBP1, FOXC2, FREM1, FTMT, G3BP1, GAPVD1, GCN1, GNPNAT1, GOLGA4, GPR143, GPRC5A, GSDMA, GTF2F2, GTF2I, GTF3C1, GTF3C4, H1-4, H1-5, HABP4, HDAC4, HDGF, HELZ2, HMGA1, HMGN3, HNRNPA1, HNRNPC, HOOK2, HSP90AA1, HSPB1, HTATSF1, HUWE1, IGF2BP1, INA, INTS1, IRF2BPL, IRS2, ITPRID2, IWS1, KALRN, KAT6A, KIAA1143, KIAA1328, KIF21A, KIF5C, KLC1, KLHL42, KPNA3, KPNA5, KTN1, LBR, LEMD2, LIG3, LIMA1, LIMK2, LMNA, LMO2, LMOD1, LRRC47, LRRK1, LRRK2, LTO1, MAP1A, MAP1B, MAP1S, MAP4, MAPK1, MARCKS, MATR3, MCM2, MCTP2, MECP2, MICALL1, MIOS, MMP1, MOGAT2, MPHOSPH8, MPP2, MTDH, MTSS2, MYEF2, MYH10, MYH9, MYO1A, MYRIP, NAF1, NAP1L4, NCAPG, NCCRP1, NCOA1, NELFB, NEXN, NFIC, NIBAN2, NIFK, NIPBL, NKPD1, NLRC5, NMT1, NOB1, NOP56, NOP58, NOTCH2, NRIP3, NSFL1C, NUCKS1, NUFIP2, NUP98, OGN, OXSR1, PA2G4, PADI4, PAK2, PAK4, PALLD, PALM, PALM2AKAP2, PAPOLA, PCBP1, PDCD5, PDLIM4, PDS5A, PDS5B, PFKP, PGAM1, PGK1, PGM1, PGM2, PGM3, PGRMC1, PGRMC2, PHIP, PLCH1, PLCXD3, PLEC, PLEKHA7, PMPCB, PPAN, PPIG, PPP1R12A, PRDX6, PRKAA1, PRKAR1A, PRKCB, PRKCD, PRP4K, PRPF38B, PRPSAP1, PRRC2A, PRRC2C, PSAP, PSIP1, PSMA3, PSMD2, PTGES2, RAB11FIP1, RABGAP1, RAD23B, RALGAPA1, RANBP2, RASAL2, RASSF8, RBL1, RBM12, RBM15B, RBM17, RBM20, RBM25, RBM39, RBM6, RFTN1, RIPOR1, RMDN3, RMI1, RNPS1, RP1, RPP30, RPS13, RPS3, RPS6, RPS6KA5, RRAGC, RRAS2, RRBP1, RSRC2, RTF1, RTN4, SAP130, SCAF1, SCAF8, SCAMP3, SEC31A, SEC62, SF1, SF3B1, SGO2, SH3KBP1, SHROOM2, SHROOM3, SIK3, SIPA1L1, SIPA1L3, SIRPB2, SKIC2, SLC12A4, SLC16A1, SLC2A1, SLC4A7, SLK, SLTM, SMAD2, SMAD3, SMAP2, SNTB1, SNX17, SORBS2, SORBS3, SORT1, SPAG9, SPTBN1, SQSTM1, SRPK2, SRRM1, SRRM2, SRRT, SRSF11, SRSF9, SSB, SSR1, STK3, STK39, STMN1, STT3B, SUMO1, SYNE1, TBX19, TCEA1, TCERG1L, TCF7L1, TCOF1, TFIP11, THRAP3, TLE5, TLK1, TLN2, TMEM192, TMEM230, TMPO, TMTC3, TMX2, TNFRSF10D, TNIK, TNIP1, TNS3, TOM1, TOM1L1, TOMM22, TOP2B, TP53BP1, TPI1, TPPP, TRAF1, TRAM1, TRIL, TRIM25, TRPM6, U2SURP, UBAP2L, UFL1, USP21, USP24, USP43, UTP20, VAV1, VCL, VIM, VLDLR, VPS4A, VPS4B, WAPL, WASL, WDR31, WDR44, WDR77, WRAP53, WRNIP1, WWC1, WWC2, WWP2, XPO5, XPO6, XRCC1, YAP1, YWHAE, ZC3H18, ZMYM4, ZNF215, ZNF224, ZNF350, ZNF770, ZNF804B, ZNF836, ZNF846, ZRANB2, ZYX, ZZEF1

Column: mmc13.xlsx-Phosphosites_Cluster_III-Gene_names
Caption: Supplemental Table S13
Genes (29): AAK1, ADGRV1, ANKRD26, ARID2, ATR, B3GALT2, BRD4, C6, CLU, DOCK7, EFHC2, FANCB, HMGXB3, KCNH5, MEIOC, MIGA2, OR7A10, PCDH7, PCNT, PDCD4, PRSS58, RPL4, RPSA, SDF2L1, TERF1, TINAG, TRPV5, ZKSCAN2, ZNF559

Column: mmc2.xlsx-Malignancy-associated_EMT_f-Transcription_factors
Caption: Supplemental Table S2
Genes (25): CTNNB1, E2F1, EGFR, ERBB2, FOXA1, FOXM1, FOXO1, HDAC1, HIF1A, IKBKB, KDM5B, MAP2K1, MAPK7, MYC, MYCN, NUPR1, RAF1, RELA, SMARCA4, SOX9, SRC, SREBF1, STAT4, TCF3, ZFP36

Column: mmc10.xlsx-Upstreme_regulators_12_hr_MLR-Unnamed_0
Caption: Supplemental Table S10
Genes (569): AATF, ABCB4, ACKR3, ACOX1, ACSL5, ACTG1, ACVR1C, ACVRL1, ADAM9, ADORA2A, AGT, AHR, AKT1, ALKBH5, AMOT, ANGPT2, ANXA2, ANXA5, APBB1, APEX1, APOE, APP, AR, ARNT, ATE1, ATF3, ATF4, ATM, ATN1, ATP1A1, ATP7B, ATXN7, AZGP1, BACH1, BAG1, BAG6, BATF2, BCL10, BCL2L1, BCL2L12, BHLHA15, BMI1, BMP2, BMP6, BOP1, BRCA2, BRD2, BRD4, BTK, C1QA, CAPNS1, CAV1, CBX2, CCL5, CCN1, CCN5, CCND1, CCNE1, CD24, CD28, CD40LG, CD44, CD99, CDC42, CDH1, CDH13, CDK1, CDK5, CDK9, CDKN1A, CDKN1B, CDKN2A, CEBPA, CEBPB, CHADL, CHD5, CHI3L1, CHUK, CINP, CIP2A, CLDN1, CLDN2, CLDN7, CLOCK, CNGB3, COL18A1, CREB1, CREM, CSF1, CSF2, CSNK2A1, CSRP3, CST5, CTBP1, CTNNB1, CUL7, CXCL12, CXCR4, CYP3A4, CYP51A1, DAB2, DAB2IP, DACH1, DBI, DDX17, DDX3X, DDX5, DICER1, DIRAS3, DLC1, DNAJB4, DNAJB6, DOT1L, DPH1, DRD1, DRD2, DYRK1A, DYSF, E2F1, E2F5, ECM1, ECSIT, ECT2, EDN1, EEF2K, EFEMP1, EFEMP2, EFNA1, EGF, EGFR, EGR1, EGR2, EIF2AK3, EIF3E, EIF3M, EIF4E, EIF4G2, EIF4H, ELK1, ENG, EOMES, EPAS1, EPCAM, EPHB1, EPN3, EPO, ERBB2, ERBB3, ERBB4, ERBIN, ERG, ESR1, ESR2, ETS1, ETS2, F10, F2, F2R, F3, F7, FAF1, FAM3B, FANCC, FAS, FBN1, FBXW7, FGF1, FGF10, FGF18, FGF2, FGF4, FGF7, FGF8, FGFR1, FGFR2, FGFR4, FLI1, FLOT1, FLT1, FMR1, FN1, FOLR1, FOS, FOSB, FOSL1, FOSL2, FOXA1, FOXD1, FOXD3, FOXM1, FOXO3, FOXO4, FREM1, FRMD6, FSTL3, FUBP1, FUT8, FZR1, GAST, GATA1, GATA4, GCLC, GCLM, GDF15, GDNF, GFAP, GFI1, GLIS2, GNA15, GNB1, GNB2, GNRH1, GNRH2, GPI, GPS2, GTF2I, HAND2, HBEGF, HDAC1, HDAC6, HEXIM1, HEY1, HGF, HIC1, HIF1A, HLTF, HMGA1, HNF1B, HNF4A, HNRNPAB, HNRNPD, HOXA9, HOXC8, HOXD10, HOXD3, HRAS, HSF1, HSF2, HTT, IFNB1, IFNG, IGF1, IGF1R, IGF2, IGFBP5, IKBKB, IL15, IL1B, IL2, IL3, IL4, IL5, IL6, INHA, INHBB, INS, INSR, IPMK, IRAK4, ITGA5, ITGAV, ITGB1, ITGB8, JMJD6, JUN, JUNB, JUND, KCNIP3, KDM4A, KHDRBS1, KITLG, KLF17, KLF2, KLF7, KLHL2, KLK4, KLKB1, KRAS, KRIT1, LARP1, LASP1, LBX1, LCAT, LGALS1, LGALS3, LIMA1, LIN28A, LMNB1, LRAT, LRP6, LY6E, LY6K, MAGED1, MAP2K1, MAP2K4, MAP2K5, MAP2K6, MAP3K1, MAPK1, MAPK14, MAPK3, MAPK7, MAPK8, MAPK9, MAPT, MAX, MBD2, MBD3, MCL1, MCM7, MDM2, MDM4, MED15, MED28, MEF2C, MEF2D, MET, MFSD2A, MLH1, MMP2, MMP3, MPZ, MST1, MST1R, MTA2, MTBP, MTTP, MUCL1, MYBL2, MYC, MYCBP, MYCN, MYOC, MYOCD, N4BP1, NAB2, NANOG, NASP, NBN, NCOA3, NDUFA13, NELFB, NEUROG1, NF1, NFKB1, NFKBIA, NFYB, NGF, NGFR, NKX6-1, NME1, NOTCH4, NR3C1, NR3C2, NREP, NRG1, NRG2, NUPR1, ODC1, OGA, OLA1, ONECUT1, ORC2, OSM, OSMR, PAXIP1, PCDH11Y, PDCD4, PDE3A, PDK1, PDX1, PECAM1, PFDN5, PFDN6, PGR, PIAS1, PIK3CA, PLAC8, PLAG1, PLAU, PLSCR1, PML, PNN, POLG, POMC, POR, PPARG, PPID, PPM1A, PPP1CA, PPP5C, PPRC1, PRDM1, PRKAG3, PRKAR2A, PRKCA, PRKCD, PRKCE, PRKG1, PRL, PRNP, PROC, PRTN3, PSMB9, PTBP1, PTEN, PTH, PTK2, PTPN6, PTPRR, RAC2, RAD51C, RAF1, RALA, RAP1GAP, RASSF1, RASSF5, RB1, RB1CC1, RBCK1, RBL1, RBL2, REL, RELA, RET, RGS2, RHO, RHOJ, RICTOR, RLIM, RND3, RNF187, ROCK1, ROCK2, ROR1, ROR2, RRP1B, RTN4, RUNX3, RUVBL1, S100A4, S100A8, S100P, S1PR2, S1PR3, SAFB, SAFB2, SAT1, SATB1, SAV1, SCAP, SEMA7A, SERPINA3, SERPIND1, SERPINF1, SERTAD1, SETD2, SFN, SFTPA1, SHC1, SHH, SIRT2, SKIL, SKP2, SMAD3, SMAD4, SMAD7, SMARCA4, SMURF2, SNAI1, SNAI2, SNW1, SOD1, SP1, SP100, SP2, SP3, SPARC, SPDEF, SPHK1, SPP1, SPRY4, SPTAN1, SPTLC2, SQSTM1, SRC, SREBF2, SRF, SRSF3, ST8SIA1, STAT3, STAT4, STK11, STK3, STRAP, STUB1, SUZ12, SYVN1, TAF4, TAL1, TBP, TBX2, TCOF1, TDO2, TEAD4, TERT, TFAP2A, TFAP2C, TFPI, TFRC, TGFA, TGFB1, TGFB1I1, TGFB2, TGFB3, TGFBR1, TGFBR2, THRA, THY1, TIAL1, TIAM1, TIMP1, TLR4, TMPRSS4, TNF, TNFRSF8, TNFSF11, TP53, TP63, TP73, TPM1, TRA2B, TREM1, TRIM29, TRIM54, TRPC4AP, TSC2, TTN, TWIST1, TWIST2, TYMS, U2AF2, UCHL1, VBP1, VCAM1, VCAN, VEGFA, VHL, VTN, WNT1, WT1, WWC1, WWTR1, XDH, XIAP, XPO1, YAP1, YBX1, YY1, ZBED1, ZBED6, ZBTB17, ZEB1, ZEB2, ZFYVE16, ZMIZ2, ZNF451, ZNF652, ZYX

Column: mmc10.xlsx-Upstreme_Regulators_48_hr_MLR-Unnamed_0
Caption: Supplemental Table S10
Genes (822): AATF, ABCA1, ABL1, ABLIM1, ABLIM2, ABLIM3, ACACA, ACACB, ACKR3, ACLY, ACOX1, ACTB, ACTG1, ACTL6A, ACVR1, ACVR1C, ACVR2B, ACVRL1, ADA, ADAM12, ADAM9, ADCYAP1, ADIPOQ, ADRA1A, ADRA1D, ADRB3, AGA, AGRN, AGT, AHR, AKT1, ALDH1A2, ALKBH5, AMBP, ANGPT2, ANXA2, ANXA5, APBB1, APBB3, APC, APOE, APP, AR, AREG, ARHGDIG, ARMC10, ARNT, ARRB1, ATF1, ATF2, ATF3, ATF4, ATIC, ATM, ATP1A1, ATP7B, ATR, ATXN7, AURKAIP1, AURKB, BAG1, BAG6, BARX2, BATF2, BCAR1, BCL2L1, BDNF, BGN, BIRC5, BMI1, BMP2, BMP4, BMP6, BMP7, BMPR1A, BNIP3L, BRCA1, BRCA2, BRD1, BRD2, BRD4, C1QA, CACNA1C, CALCA, CAMK4, CASP8, CAT, CAV1, CAV2, CBX3, CBX4, CCL2, CCL5, CCN1, CCN2, CCN5, CCNA2, CCND1, CCND3, CCNE1, CCNI, CCNK, CD24, CD40LG, CD44, CD99, CDCA7L, CDH1, CDK1, CDK12, CDK2, CDK3, CDK4, CDKL2, CDKN1A, CDKN1B, CDKN2A, CDKN2B, CDT1, CEBPA, CEBPB, CELF1, CFTR, CHADL, CHD4, CHEK1, CHI3L1, CHKA, CHRM3, CHUK, CINP, CIP2A, CKS1B, CKS2, CLDN7, CLEC11A, CLIP1, CLK1, CLK4, CLOCK, CLU, CNR1, COL18A1, COL4A2, COLQ, COP1, CPE, CRABP1, CREB1, CREBBP, CREM, CSF1, CSF1R, CSF2, CSN2, CST5, CTH, CTNNB1, CTNNBIP1, CTSV, CUX1, CXCL12, CXCL8, CXCR4, CXXC1, CYBA, CYP1A1, CYP3A4, CYP51A1, CYP7A1, DAB2, DAB2IP, DACH1, DBI, DCAF1, DCN, DCX, DDX17, DDX5, DHX8, DIABLO, DICER1, DIRAS3, DLC1, DMAP1, DNAJC24, DNASE1L3, DNMT1, DPH2, DPP3, DPP4, DRAM1, DRD1, DSC2, DUSP1, DYNLRB1, DYRK1A, E2F1, E2F2, E2F3, E2F4, E2F5, E2F6, E2F7, E2F8, EBF4, ECSCR, EDN1, EEF1A1, EEF2K, EFEMP2, EFNA1, EFNA2, EFNA3, EFNA4, EFNA5, EGF, EGFR, EGR1, EGR2, EHD4, EHF, EIF3E, EIF3I, EIF4E, EIF4G2, ELAVL1, ELK1, ELOVL2, ELSPBP1, EMP2, ENG, EOMES, EP300, EP400, EPAS1, EPHB1, EPN3, EPO, ERBB2, ERBB3, ERBB4, ERBIN, ERG, ERN1, ERVW-1, ESR1, ESR2, ESRP1, ETS1, ETS2, ETV5, EWSR1, F2, F2R, F2RL1, F7, FA2H, FAM3B, FANCC, FANCD2, FANK1, FAS, FAT1, FBN1, FBXL12, FBXW7, FDFT1, FGF1, FGF10, FGF18, FGF19, FGF2, FGF21, FGF3, FGF4, FGF7, FGF8, FGFR1, FGFR2, FGFR4, FKBPL, FLT1, FMR1, FN1, FOLR1, FOS, FOSB, FOSL1, FOSL2, FOXA1, FOXD1, FOXD3, FOXK2, FOXM1, FOXO1, FOXO3, FOXO4, FOXP3, FREM1, FUBP1, FUT8, FXN, FXYD1, GADD45A, GATA1, GATA4, GCLC, GCLM, GDF10, GDF15, GDF2, GDF5, GFAP, GFI1, GFPT1, GLI1, GLI3, GNA15, GNB1, GNB2, GNL2, GNRH1, GRID2, GRP, H2AX, H2AZ1, HAND2, HAS1, HAS2, HDAC1, HDAC2, HDAC3, HDAC4, HDAC6, HELLS, HES1, HEY1, HGF, HIC1, HIF1A, HMGA1, HNF1B, HNF4A, HOXB5, HOXC8, HOXD10, HOXD3, HRAS, HSF1, HSPA5, HTR2B, HTR7, HTT, HYAL1, IFNAR1, IFNB1, IFNG, IGF1, IGF1R, IGF2, IGFBP5, IGFBP7, IKBKB, IL13, IL15, IL1A, IL1B, IL2, IL3, IL31, IL4, IL5, IL6, ING3, INHBB, INHBE, INS, INSIG1, INSIG2, INSR, IPMK, IPO9, IRF4, IRS1, ITGA3, ITGA5, ITGAV, ITGB1, ITGB3, ITGB8, JADE1, JAM2, JMJD1C, JPH2, JUN, JUNB, JUND, KAT5, KDM1A, KDM4A, KDM4C, KDM5B, KDR, KHDRBS1, KIF26B, KITLG, KLB, KLF2, KLF4, KLF5, KLF6, KLK4, KRAS, KRT1, L1CAM, LCAT, LCK, LCN2, LCOR, LDLR, LEP, LEPR, LIF, LIN28A, LIN9, LMNB1, LOXL1, LPA, LPIN1, LRAT, LRPAP1, LRRC4, LUM, MACROH2A1, MAGED1, MAP2K1, MAP2K2, MAP2K4, MAP2K7, MAP3K1, MAPK1, MAPK11, MAPK14, MAPK15, MAPK3, MAPK7, MAPK8, MAPK9, MAPT, MAT1A, MAX, MAZ, MBD2, MBTPS1, MCL1, MCM7, MDM2, MED1, MED13, MED15, MEF2C, MEF2D, MEN1, MET, MFSD2A, MGAT3, MITF, MKNK1, MLX, MMP1, MMP2, MORF4L1, MORF4L2, MOS, MPZ, MRTFB, MTA2, MTOR, MTPN, MUC1, MXD1, MYB, MYBL2, MYC, MYCN, MYF5, MYOC, MYOCD, MYOD1, N4BP1, NAA15, NAB2, NANOG, NAP1L1, NBN, NCF1, NCOA3, NDUFA13, NELFA, NELFCD, NELFE, NEUROG1, NFE2L3, NFIL3, NFKB1, NFKBIA, NFYA, NFYB, NFYC, NGF, NGFR, NLRP3, NLRP9, NME1, NPC1, NPC1L1, NPPB, NR0B2, NR1H2, NR1H3, NR3C1, NR3C2, NR4A1, NR5A2, NRAS, NREP, NRG1, NRIP1, NRTN, NT5E, NTF3, NUDT21, NUP155, NUPR1, NYX, OBP2B, OGA, ONECUT1, OSM, OSMR, OTX2, PARP1, PARP2, PAX3, PAXIP1, PBRM1, PCDH11Y, PCLAF, PCM1, PCYT1A, PDCD1, PDCD4, PDE1A, PDGFB, PDGFRA, PDPK1, PDPN, PDX1, PEBP1, PEX5L, PFKP, PGR, PIAS1, PIAS2, PIK3CA, PIN1, PKNOX1, PLAG1, PLAU, PLK3, PML, PNN, POLA2, POLDIP2, POLG, POMC, POR, PPARA, PPARG, PPARGC1B, PPM1A, PPP1R13L, PPP1R3A, PRAME, PRCC, PRDM1, PRDM14, PRDM16, PRDX6, PRKAA1, PRKAA2, PRKCD, PRKCE, PRKG1, PRL, PRMT6, PROC, PRR13, PRTN3, PTEN, PTGER2, PTGES, PTGS2, PTH, PTHLH, PTK2, PTPRR, RAB22A, RAB27A, RABL6, RAC2, RAF1, RAG2, RALA, RANBP9, RARA, RASSF1, RASSF10, RASSF5, RB1, RB1CC1, RBL1, RBL2, RBPJ, RCE1, RDH10, REL, RELA, RET, RETN, RGS2, RHOJ, RLIM, RNF139, RNF187, RNF20, RNF7, ROCK2, ROR1, ROR2, RPS6KA4, RPS6KA5, RPS6KB1, RRP1B, RSL1D1, RTN4, RUNX2, RUVBL2, S100A1, S100A10, S100A4, S100A6, S100P, S1PR2, S1PR3, SAC3D1, SCAP, SCARB1, SDC1, SEMA7A, SERPINA3, SERPINB2, SERPIND1, SETBP1, SETD2, SHC1, SHH, SHOX, SIN3B, SIRT2, SIRT6, SIX5, SKIL, SKP2, SLC13A1, SLC29A1, SLC2A1, SLC2A12, SMAD2, SMAD3, SMAD7, SMARCA1, SMARCA2, SMARCA4, SMARCB1, SMARCD3, SMO, SMOC2, SMYD1, SNAI1, SNAI2, SNW1, SOAT1, SOX11, SOX2, SP1, SP2, SP3, SPARC, SPDEF, SPHK1, SPI1, SPP1, SPTAN1, SPZ1, SQSTM1, SRC, SREBF1, SREBF2, SRF, SRRM1, SRY, SSRP1, ST8SIA1, STAT3, STAT4, STK11, STRAP, STUB1, SUMO2, SUMO3, SUPT16H, SUV39H1, SUZ12, SYF2, SYNPO, SYVN1, TAF1, TAF4, TAL1, TASP1, TBP, TBX2, TBXT, TCF3, TCF4, TCOF1, TDO2, TEAD2, TEAD4, TERT, TFAP2A, TFAP2C, TFAP4, TFDP1, TFDP2, TFE3, TFPI, TFRC, TGFA, TGFB1, TGFB1I1, TGFB2, TGFB3, TGFBR1, TGFBR2, THPO, THRA, THRB, THRSP, TIAM1, TIMP1, TMPRSS4, TNF, TNFRSF8, TNFSF11, TNFSF13, TNNC1, TOB1, TOP1, TP53, TP63, TP73, TPM1, TRB, TREM1, TRG, TRIB1, TRIM25, TRIM29, TRIM54, TRPV4, TRRAP, TSC2, TSG101, TTN, TWIST1, TWIST2, TYMS, UBA2, UBE2E1, UBN1, USF1, USP1, USP22, VCAN, VEGFA, VHL, VTN, WDR1, WNT1, WNT16, WNT3A, WT1, WWTR1, YAP1, YBX3, YY1, ZAP70, ZBED6, ZBTB17, ZBTB33, ZBTB5, ZBTB7C, ZBTB8A, ZFP36, ZFYVE16, ZMIZ2, ZNF451, ZNF536, ZYX
